Paper: PMC9052432 (part 1 of 2)
Source: Rummagene, which extracts columns of genes from supplementary tables. Genes are given as human symbols even where the study used another organism, and not in the table's order.

Column: szac008_suppl_supplementary_table_s3.docx-0-Unnamed_0; szac008_suppl_supplementary_table_s3.docx-0-gene
Caption: to obtain PCR products enclosing off-target sites and the sequencing result are listed in **Supplementary Table S2**  Click here for additional data file
Genes (60): RCVRN DCT AIPL1 UNC119 PDC GNGT2 PCBP4 SLC38A1 SLC38A5 CRX CADPS GUK1 NFIB GADD45G PRDX1 TULP1 ANKRD33B PTP4A3 EPB41 ROM1 CRYBG3 AANAT RXRG SYP NRL OTX2 SCG3 MAP1LC3A NEUROD4 CRABP2 ENO2 NEUROD1 CHODL SPCS1 DPYSL3 IMPG2 VSX1 RRAD NEUROG1 ZNF326 PDE6H COBLL1 AMER2 NLK HOPX TLCD3B AGAP1 PKM PCP2 MLXIP GNB3 TP53INP2 MAP2 PIK3R1 CPE PDE1C TUBA4A TMX4 AKAP9 SLC1A2

Column: szac008_suppl_supplementary_table_s3.docx-1-STX3; szac008_suppl_supplementary_table_s3.docx-1-STX3_1
Caption: to obtain PCR products enclosing off-target sites and the sequencing result are listed in **Supplementary Table S2**  Click here for additional data file
Genes (61): PTPRZ1 RP1 CYP26A1 KCNK3 KIF1B EGR1 SOX2 SYT1 BAALC KCNB1 PTPN13 MPP4 FOS VIM TYMS SCARB2 MEIS2 RTN4 GUCA1A SLC17A7 DCBLD2 SPP1 FSTL5 UGCG ATP2B1 CLU FAM111B TF CADM3 PLAAT1 NES ALDOC CADM2 SEZ6L2 MAP1B HELLS PLEKHA1 CLCN3 ZFP36L2 MGARP TTYH1 RICTOR SLC16A1 VAMP2 HES1 DKK3 QDPR IFITM3 DIO3 NR2E3 TUBB4B TPH1 VXN ATP1B2 ZFP36L1 DST PEX5L CTBS GPM6B IFITM2 PCNA

Column: szac008_suppl_supplementary_table_s3.docx-2-PCLAF_1
Caption: to obtain PCR products enclosing off-target sites and the sequencing result are listed in **Supplementary Table S2**  Click here for additional data file
Genes (60): RBP3 RP1 AIPL1 CRX MAP1LC3B EPB41L2 ENO2 RHO CABP5 ALDOC MT1X TLCD3B GUCA1A PDC PCBP4 PRDX1 CPE CADM1 GNAT1 GNGT2 NR2E3 YPEL2 SLC38A5 UNC119 TUBA1B PRSS23 NRL GINS2 GNB3 TULP1 GNGT1 RCVRN LGALS3 PMAIP1 TUBB4B NASP PSIP1 SAG NEUROD1 LAPTM4B SYP ROM1 EPS8 SEC62 SLBP PDE6G KCNV2 MAP2 AKAP9 AANAT PIK3R1 DUT PKM STX3 GSTP1 GPR160 IMPG2 PTPN13 CPLX4 PLEKHA1

Column: szac008_suppl_supplementary_table_s3.docx-3-SCG3
Caption: to obtain PCR products enclosing off-target sites and the sequencing result are listed in **Supplementary Table S2**  Click here for additional data file
Genes (60): MLXIP CRABP2 FSTL5 DHRS7 ALDOC GNGT2 RCVRN GUCA1A NEDD4L SLC38A5 CPE CPLX4 ARF4 KCNV2 SYP RRAD SLC38A1 AKAP9 GNB3 PPP1CC RS1 RABAC1 PDE6H YIF1A GUK1 ARR3 MPP4 TUBA4A ENO2 SEZ6L2 SPP1 PLEKHB1 CC2D2A UNC119 MAP2 TULP1 IFITM2 NRN1 PLAAT1 PCBP4 CRX MYL4 NME1 MAP1LC3A PDC TLCD3B ZFP36L2 VAMP2 RXRG DIO3 IMPG2 DPYSL3 CNTNAP2 SEC61G AANAT VXN SCG3 PRDX1 AIPL1 PRSS23

Column: szac008_suppl_supplementary_table_s3.docx-4-SLC17A71
Caption: to obtain PCR products enclosing off-target sites and the sequencing result are listed in **Supplementary Table S2**  Click here for additional data file
Genes (48): SSR4 METRN CYCS PKIB DDIT3 COTL1 ARF1 RBP4 YBX1 FABP7 KIF2A ATP6V0B LAMP5 AGL UQCC2 SFRP2 ARL6IP5 COX17 LMOD1 PAX2 TRH OLFM1 FAM107A TPD52 SFRP1 WIF1 PLP1 SERF2 HM13 CRYM IFI27L2 PRMT1 SLC25A6 TTC3 ATP5MC1 PRCD MAGEH1 SYT11 SOX7 PKM GPX3 CLSTN2 PTN ABHD14A GPC3 COL18A1 IGSF21 GOLGA2

Column: szac008_suppl_supplementary_table_s3.docx-4-SLC17A7
Caption: to obtain PCR products enclosing off-target sites and the sequencing result are listed in **Supplementary Table S2**  Click here for additional data file
Genes (60): WIF1 TTC3 ATP6V0B SFRP2 PLP1 GOLGA2 PEX5L PRCD YBX1 HES1 PKM GPX3 CLU STX3 ARF1 CYCS ARL6IP5 SOX7 HM13 PAX2 MAGEH1 RTN4 TPD52 KIF2A ATP5MC1 FAM107A METRN PTN OLFM1 AGL SERF2 COTL1 TRH PRMT1 IFI27L2 LAMP5 FABP7 GPC3 LAPTM4B COL18A1 SYT1 PTP4A3 VIM PKIB TF AGAP1 COX17 CLSTN2 CRYM LMOD1 SLC25A6 CYP26A1 RBP4 SFRP1 ABHD14A SSR4 UQCC2 IGSF21 DDIT3 DKK3

Column: szac008_suppl_supplementary_table_s3.docx-5-SRPRB
Caption: to obtain PCR products enclosing off-target sites and the sequencing result are listed in **Supplementary Table S2**  Click here for additional data file
Genes (37): SEC11C DCX CELF4 PSAT1 NDP EFNA5 SOX4 CD24 DAPL1 GRIA4 LRRC17 RORB IGFBP5 PCDH9 HOXB5 TUBB2B MAB21L1 MLLT11 ZFHX3 RDH10 BASP1 ZFHX4 TKT SLC1A3 THY1 ALDH1A1 NR2F1 RND3 CYP1B1 RPS12 ANGPTL1 RPS6 TSC22D1 IER2 STMN2 CRABP1 PAX6

Column: szac008_suppl_supplementary_table_s3.docx-6-TUBA1A
Caption: to obtain PCR products enclosing off-target sites and the sequencing result are listed in **Supplementary Table S2**  Click here for additional data file
Genes (47): APOE COL9A1 NREP ID3 CSRNP3 MARCKS RUNX1T1 GADD45A CPAMD8 PARD3 PCSK1N DPYSL2 SESN3 ITM2B PFN2 RASD1 TUBB2A RGS16 ZNF385D COL1A2 NRXN1 TCF4 ELAVL3 RBP1 ZBTB18 KIF5C TMSB10 AOC2 CLDN5 STMN4 SOX11 NSG1 GJA1 LMO4 GNG11 NSG2 CCDC88A PTGDS GRIA2 TFDP2 RTN1 JPT1 TKT COL9A2 TFAP2A HES6 SAT1

Column: szac008_suppl_supplementary_table_s3.docx-6-TUBA1A_1
Caption: to obtain PCR products enclosing off-target sites and the sequencing result are listed in **Supplementary Table S2**  Click here for additional data file
Genes (59): ZNF385D TKT CLDN5 RORB RASD1 CCDC88A TUBB2A TSC22D1 GNG11 EFNA5 RTN1 CPAMD8 OTX2 STMN4 CRYBG3 CSRNP3 COL9A2 SOX11 GADD45A SAT1 SESN3 MARCKS ID3 TCF4 TFDP2 BASP1 RBP1 ELAVL3 PSAT1 LMO4 NSG1 PARD3 PCSK1N IGFBP5 APOE GADD45G GJA1 PTGDS SOX4 DPYSL2 PFN2 AOC2 RGS16 NREP TFAP2A TMSB10 RUNX1T1 JPT1 VSX1 COL9A1 HES6 CRABP1 KIF5C NSG2 ITM2B NRXN1 GRIA2 COL1A2 ZBTB18

Column: szac008_suppl_supplementary_table_s3.docx-8-MXD3
Caption: to obtain PCR products enclosing off-target sites and the sequencing result are listed in **Supplementary Table S2**  Click here for additional data file
Genes (33): DHFR SIVA1 H1-10 ITGB3BP PIMREG CDCA5 CCL14 KIFC1 RRM1 SGO2 RTKN2 UBE2S LMNB1 ORC6 UBB RANBP1 CCNA2 KIF20B FAM111A GMNN C21orf58 CENPK TACC3 KIF23 BUB3 PPIA MND1 PTMA NCAPG TAGLN2 USP1 ASF1B NUF2

Column: szac008_suppl_supplementary_table_s3.docx-8-MXD3_1
Caption: to obtain PCR products enclosing off-target sites and the sequencing result are listed in **Supplementary Table S2**  Click here for additional data file
Genes (59): CHODL TYMS AMER2 UBE2S NEUROD4 ASF1B SIVA1 MND1 HES6 SPCS1 FAM111A LMNB1 FAM111B NRL SYP DUT GADD45G SLC38A5 RRM1 VSX1 TAGLN2 BUB3 UBB FABP7 PIMREG ORC6 CKB PTMA GMNN PCLAF HELLS KIF23 DHFR PIK3R1 CCNA2 PPIA SCG3 NCAPG CRYBG3 ITGB3BP OTX2 PMAIP1 PCBP4 NEUROD1 RANBP1 SGO2 USP1 C21orf58 PCNA RTKN2 KIF20B NUF2 CENPK KIFC1 TACC3 CDCA5 H1-10 SOX4 GADD45A

Column: szac008_suppl_supplementary_table_s3.docx-9-FAM111B
Caption: to obtain PCR products enclosing off-target sites and the sequencing result are listed in **Supplementary Table S2**  Click here for additional data file
Genes (59): USP1 SNRPD1 IFITM2 CCDC34 QDPR SPP1 TMSB15A RBBP7 DBI H2AZ1 RANBP1 HMGN2 CENPU CKB MACROH2A1 NES SLBP BTG3 FEN1 S100A6 IFT25 CARHSP1 CLSPN PRKDC TF KPNB1 VIM UBE2T DEK SNRPB L1TD1 GMNN TMPO H3-3A HELLS MCM7 HMGB2 TUBA1B PLEKHA1 FADS1 NASP ASF1B SUPT16H SYNE2 RRM1 CHGB MSH6 MCM4 CXCR4 CCNE2 TUBB NNAT DUT HNRNPAB RTN4 PPIA CENPV RGS16 SHD

Column: szac008_suppl_supplementary_table_s3.docx-10-ZFP36L2
Caption: to obtain PCR products enclosing off-target sites and the sequencing result are listed in **Supplementary Table S2**  Click here for additional data file
Genes (62): DKK3 UBE2S HMGB3 KPNA2 SGO2 PIMREG CDCA3 TUBA1B CENPE CCNA1 HMGB2 ASPM KNL1 KIF23 NUF2 GAS2L3 CENPF NUSAP1 NUCKS1 CCNB2 UBE2T TPX2 NDC80 MIS18BP1 GTSE1 CDK1 TTYH1 HMMR CENPA CKAP2 MKI67 H4C3 ARL6IP1 ZFP36L1 CCNB1 MAD2L1 CKS2 H2AZ1 TNFRSF12A CDKN3 KIF20B TUBB4B ECT2 CDC20 AURKA TOP2A PBK SMC4 JPT1 NEK2 RAD21 CCNA2 CDCA8 CKS1B HMGN2 CALM2 TUBA1C DLGAP5 BIRC5 UBE2C PLK1 PTTG1

Column: szac008_suppl_supplementary_table_s3.docx-11-KNSTRN
Caption: to obtain PCR products enclosing off-target sites and the sequencing result are listed in **Supplementary Table S2**  Click here for additional data file
Genes (36): TROAP DBF4 ASCL1 NMU RACGAP1 SFPQ MZT1 KIF15 PRC1 CDCA2 SGO1 DEPDC1 KIF2C CKAP2L LSM5 PRR11 KIF14 NCAPD2 HSP90B1 HJURP DYNLL1 BUB1 KIF4A CEP70 CKAP5 KIF20A CDC25B TTK RAN SACK1D RBMX BUB1B CEP55 PIF1 HP1BP3 KIF18A

Column: szac008_suppl_supplementary_table_s3.docx-11-KNSTRN_1
Caption: to obtain PCR products enclosing off-target sites and the sequencing result are listed in **Supplementary Table S2**  Click here for additional data file
Genes (59): ASCL1 MARCKS LMNB1 NMU TMPO KIF2C CEP70 DEPDC1 CKAP2L PRR11 TROAP TACC3 LSM5 DBF4 SACK1D DTYMK KIF14 ANP32E KIF4A CALM3 KIF20A RAN HMGB1 H2AZ2 CDC25B RACGAP1 CEP55 MZT1 BUB3 PIF1 RBMX STMN1 KIFC1 KIF11 CCDC34 HP1BP3 HSP90B1 RTKN2 HJURP SGO1 HES6 CKAP5 UBB DYNLL1 CDCA2 BUB1B NCAPD2 VIM TTK CKB AURKB TAGLN2 KIF18A PRC1 KIF15 MXD3 H2AX BUB1 SFPQ

Column: szac008_suppl_supplementary_table_s3.docx-12-NUDCD2
Caption: to obtain PCR products enclosing off-target sites and the sequencing result are listed in **Supplementary Table S2**  Click here for additional data file
Genes (42): LBR TPT1 BORA MYEF2 GPX4 DEPDC1B PNRC2 CIT NAV2 SLC11A2 G2E3 SPA17 NDE1 PCM1 GPSM2 CNTRL KIF22 KHDRBS1 RNF26 CEP135 HMG20B ILF2 KIF5B TRIM59 PSRC1 CDKN2C HMGN3 BRD8 EMC9 SPDL1 ANLN TUBB6 DCAF7 MAP1LC3A HSD17B11 CDKN2D KMT5A CBX1 CENPW FRMD4B PTMS CCDC18

Column: szac008_suppl_supplementary_table_s3.docx-12-NUDCD2_1
Caption: to obtain PCR products enclosing off-target sites and the sequencing result are listed in **Supplementary Table S2**  Click here for additional data file
Genes (61): TMSB15A TRIM59 CNTRL MAP1LC3A CEP135 FRMD4B G2E3 CDKN2C TUBB6 ANLN CDKN2D GUK1 HMGN3 CCDC88A TUBA1A FBXO5 TPT1 RNF26 CENPW BORA GPX4 DEPDC1B YIF1A RRAD HMG20B TLCD3B PCBP4 CBX1 KMT5A BRD8 NAV2 H1-10 LBR NDE1 GPSM2 AANAT C21orf58 SPDL1 PSRC1 EMC9 SMC2 PTMS SCG3 HSD17B11 CCDC18 CIT KHDRBS1 MYEF2 ILF2 PCM1 PDC NCAPG DCAF7 GNB3 TUBB ARF4 KIF5B KIF22 PNRC2 DCT SPA17

Column: szac008_suppl_supplementary_table_s3.docx-13-STMN2
Caption: to obtain PCR products enclosing off-target sites and the sequencing result are listed in **Supplementary Table S2**  Click here for additional data file
Genes (58): TMSB10 TUBB2B VIM TUBA1B PAX2 STMN4 BASP1 CNTLN COL18A1 HOXB6 PTN SRPRB HELLS GAPDH GPC3 GNG3 CD24 JPT1 SFRP1 METRN SFRP2 DCX ATP1B1 AGL CYP26A1 FABP7 MACROH2A1 TRH FNBP1L LAMP5 TF CRYM TUBB2A HOXB5 AKAP9 DUT PCNA GSN HOXB8 CRABP1 GAD2 SLBP MLLT11 THY1 SOX11 TUBA1A SOX4 GAP43 SCG3 PCLAF CNTN2 DEK NNAT RANBP1 TYMS FAM111B WIF1 UCHL1

Column: szac008_suppl_supplementary_table_s3.docx-14-PDC
Caption: to obtain PCR products enclosing off-target sites and the sequencing result are listed in **Supplementary Table S2**  Click here for additional data file
Genes (61): SMC3 ENO3 IFT25 TMX4 SLC20A1 HACD3 GNG4 APOC1 HMGA1 MAP1LC3A AIPL1 TUBB GUK1 PSD3 PCNA CNTNAP2 STMN1 WFDC2 NEGR1 RGS16 SLFN13 TCOF1 PPIA PDE6H TUBA4A VXN TMEM70 CBX5 CHODL SCG5 NRN1 CPLX3 CLSTN2 TMEM97 NEUROD1 FADS1 HIPK2 TYMS MAP2 PHOX2A PRCD EPB41 ARR3 UQCC2 MYLK RBP4 RAI14 SLC1A2 RRAD DPYSL3 TPH1 ENO2 PRKDC PCLAF ACYP1 HELLS PLEKHB1 OCIAD2 RYBP FAM111B OLFM1

Column: szac008_suppl_supplementary_table_s3.docx-15-GNG8
Caption: to obtain PCR products enclosing off-target sites and the sequencing result are listed in **Supplementary Table S2**  Click here for additional data file
Genes (35): MCM3 RBP7 RAD23A CADPS CAMK2B CALCOCO2 TECR SELENOW CRMP1 WDR76 AHI1 IPO13 GGCT ZNF83 SNX18 GNB5 MFGE8 CASP8AP2 SPARC DHFR PRXL2A PPP1R27 SLC25A4 PLAAT2 ADCY1 PKP2 TTLL7 N4BP2 PGAM1 GIP LPGAT1 WFIKKN2 ACTN1 FAIM RTN3

Column: szac008_suppl_supplementary_table_s3.docx-15-GNG8_1
Caption: to obtain PCR products enclosing off-target sites and the sequencing result are listed in **Supplementary Table S2**  Click here for additional data file
Genes (61): PKIB PRXL2A GIP CAMK2B SPARC WDR76 ADCY1 CLSPN NRXN1 CRMP1 PEX5L FAIM BTG3 MLXIP PTPN13 CASP8AP2 MCM3 TLCD3B COBLL1 CRX AHI1 SUPT16H ATP6V0B PGAM1 RANBP1 PLAAT1 RAD23A FEN1 ZNF83 CALCOCO2 CCNE2 SELENOW RBBP7 SNX18 MEIS2 MFGE8 HNRNPAB LPGAT1 WFIKKN2 ACTN1 GNB5 N4BP2 RRM1 CARHSP1 PKP2 TTLL7 CHGB CPE DHFR MCM4 SYNE2 SLC38A1 TUBA1B CADPS SLC25A4 TECR PPP1R27 RTN3 RBP7 GGCT KPNB1

Column: szac008_suppl_supplementary_table_s3.docx-16-RFC4_1
Caption: to obtain PCR products enclosing off-target sites and the sequencing result are listed in **Supplementary Table S2**  Click here for additional data file
Genes (55): DTL CCL2 FOS HOXB3 EGR1 GPC3 MAP2 USP1 PDZRN3 RBP1 SLC1A3 HOXB8 ATP2B4 CYP26A1 HES1 HUNK CRYM IDH2 FAM107A SMC1A MT-ATP6 DNMT1 SCG3 FSTL5 CPE MEST MT-ND2 INSR HOXB6 CALM1 MTHFD2 LAMP5 RNF157 HOXB5 EIF1AX RP1 AGL ROM1 CELF4 SCG2 DYNLT1 DHRS3 NFE2L3 ENPP2 HOXB4 IER2 HOXB2 MPP4 ANP32B WWTR1 SPRY1 CYP26B1 AKAP9 SLBP DDR2

Column: szac008_suppl_supplementary_table_s3.docx-17-SYP
Caption: to obtain PCR products enclosing off-target sites and the sequencing result are listed in **Supplementary Table S2**  Click here for additional data file
Genes (61): NTM MKI67 CDK1 MT-ND1 BIRC5 TUBB4B H2AX H4C3 UNC119 CENPU CCDC34 CKAP2 IMPG2 HMGB2 H1-3 USP1 GADD45A PCLAF UBE2C NUSAP1 MYBL1 ASPM H1-2 PTMA CALM2 MAD2L1 TPX2 STMN1 GTSE1 RAD21 PBK KNL1 PTTG1 CENPF MIS18BP1 CKB PMAIP1 CDKN3 TUBA1B CCNB2 UBE2T UBE2S SMC4 TOP2A CKS2 CKS1B RAD51AP1 KIF20B HES6 HMGB1 CALM3 HMGN2 TUBB TMSB15A NEUROD1 PROM1 ATAD2 H1-5 H2AZ1 TMPO TYMS

Column: szac008_suppl_supplementary_table_s3.docx-18-DEK
Caption: to obtain PCR products enclosing off-target sites and the sequencing result are listed in **Supplementary Table S2**  Click here for additional data file
Genes (61): BUB3 ORC6 CDKN2D PIMREG DTYMK BTG3 CDCA5 NUF2 PCM1 AURKB SRSF10 NCAPG HMGB3 ASF1B ACYP1 FBXO5 SPC25 NEK2 H1-4 C21orf58 CCNA2 SMC3 JPT1 SYNE2 INSM1 NUCKS1 DYNLL1 KIF11 RTKN2 DLGAP5 HNRNPA0 H2AZ2 LMNB1 ATAD5 ITGA6 ZWINT GMNN HNRNPAB RRM2 CENPW RRM1 KPNA2 CDCA3 KIF22 SGO1 SMC2 SGO2 NDC80 H2AC20 ESCO2 SRSF3 KIFC1 ECT2 CKAP2L ANP32E PPIA UBB DBI MXD3 NCAPD3 CENPE

Column: szac008_suppl_supplementary_table_s3.docx-19-FAM111A
Caption: to obtain PCR products enclosing off-target sites and the sequencing result are listed in **Supplementary Table S2**  Click here for additional data file
Genes (59): PRR11 HMGB2 KIF15 TPX2 PTMS CENPH ANP32B HMGN2 MACROH2A1 PCNA CALM3 RAN PFN2 GNAS LSM5 KIF23 HNRNPA3 BIRC5 CLSPN HJURP HMMR RAD21 UBE2S RBBP7 H1-10 SMC1A CENPN HES6 CCDC34 NMU CENPF CDCA8 H2AZ1 RANBP1 SHD CKB ARL6IP1 H3-3A CCNB2 PRC1 SOX11 PTTG1 CBX5 GADD45G DYNLL1 MKI67 NASP IDH2 HP1BP3 VIM HSP90B1 NUCB2 FOXM1 TUBG1 DHFR BRCA2 CCNA1 CENPK HMGB1

Column: szac008_suppl_supplementary_table_s3.docx-20-TOP2A
Caption: to obtain PCR products enclosing off-target sites and the sequencing result are listed in **Supplementary Table S2**  Click here for additional data file
Genes (56): TRIB3 HERPUD1 TAGLN2 LDHA ANP32E RPS27L HSPA9 MT2A SEC61G LGALS3 ID3 UCHL1 COXFA4L2 PHPT1 CYP26A1 DDIT3 S100A6 SDCBP SMC4 SQSTM1 CDKN3 SLC3A2 CDKN1A FTL NUCKS1 ANXA1 GDF15 HMGB3 CCNB1 CCND1 HSPA5 CDC20 MAP1LC3B ANXA2 ANXA5 S100A11 HSP90AB1 ARL6IP1 TMSB15A BNIP3 TCEA1 SLC2A1 TPT1 P4HA1 TKT CKS2 NUPR1 MT1X ATF3 HSPB1 PHLDA3 KDELR2 MARCKS EIF1 ARF4 ATF5

Column: szac008_suppl_supplementary_table_s3.docx-22-MLXIP
Caption: to obtain PCR products enclosing off-target sites and the sequencing result are listed in **Supplementary Table S2**  Click here for additional data file
Genes (60): GUCA1B PPP4R4 MEGF9 PTPN13 STX3 PARP1 CALCOCO2 MAP1LC3A COX17 CADPS TMX4 ANK2 TPD52 IFI27L2 GOLGB1 RP1 PRDX1 FAM107A PTMS KCNB1 SLC17A7 MCF2L2 PKM MAP4 PRCD VAMP2 TAFA4 SLC4A7 PPP2R2B LAPTM4B ARHGAP32 UBAP1L CAMK1D NTM SPTAN1 NRN1 EPB41 RD3 ANKRD33B SYT1 RAI14 VXN COTL1 CADM2 PROM1 CNTNAP2 INA PKIB OLFM1 PCBP4 SNAP25 UGCG SLC6A6 RIMS2 NLK ABHD14A SEZ6L2 RBP4 ARL6IP5 KIF1B

Column: szac008_suppl_supplementary_table_s3.docx-23-RTBDN
Caption: to obtain PCR products enclosing off-target sites and the sequencing result are listed in **Supplementary Table S2**  Click here for additional data file
Genes (34): TLN2 STXBP1 KCNB2 KIF21A CA2 VAX2 ATP1A3 PLD4 IMPDH1 SCAMP1 KCNH6 GJD2 ATP5F1A CLCN4 CDHR1 EDIL3 RGS9 SLC12A2 LBH PPFIA2 ONECUT1 TTC31 PROX1 ONECUT2 ARHGAP42 SLC24A2 EYS GNAT2 PDE4DIP ACSL6 ZNF385A CHCHD10 DHRS11 NSF

Column: szac008_suppl_supplementary_table_s3.docx-23-RTBDN_1
Caption: to obtain PCR products enclosing off-target sites and the sequencing result are listed in **Supplementary Table S2**  Click here for additional data file
Genes (59): VAX2 PIK3R1 COBLL1 NEUROG1 SOX7 DHRS11 PTP4A3 RYBP GJD2 KIF21A SCAMP1 SLC2A11 CELF4 ONECUT2 SLC24A2 SLC12A2 ZNF326 NSF ATP1A3 LBH PRXL2A DCX TTC3 AHI1 ATP5F1A CA2 CLCN4 IMPDH1 MT-ND2 PROX1 STMN2 CHCHD10 SOX4 ZNF385A PPFIA2 ARHGAP42 EDIL3 UQCC2 CLCN3 IGSF21 IGFBP5 AANAT EYS PLD4 GNAT2 RGS9 SLC1A2 TLN2 ONECUT1 YBX1 STXBP1 KCNH6 RXRG KCNB2 CDHR1 ACSL6 INSR GNB5 PDE4DIP

Column: szac008_suppl_supplementary_table_s3.docx-24-TUBB2B
Caption: to obtain PCR products enclosing off-target sites and the sequencing result are listed in **Supplementary Table S2**  Click here for additional data file
Genes (61): MARCKSL1 ONECUT3 RUNX1T1 MLLT11 MARCKS NICOL1 SNCA ARL4C INA BASP1 KIDINS220 UCHL1 CXXC5 APBB2 TUBA1A MAPT NSG1 KIF5C TMSB10 CNTNAP2 TTC3 GRIA4 TUBB2A CCNI SOSTDC1 DPYSL2 GNG3 MAP1B NREP NSG2 RTN1 TFAP2A DYNC1H1 GAP43 STMN4 FNBP1L ANK3 CEP170 ELAVL3 MYT1L NNAT GRIA2 PKIA RBFOX2 PCSK1N TAGLN3 TTC9B SYT4 RORB TERF2IP CD24 CRMP1 PCDH9 JPT1 TLE4 ZEB2 PPP1R1A SNCG VGF PAX6 TNR

Column: szac008_suppl_supplementary_table_s3.docx-26-SERPINH1
Caption: to obtain PCR products enclosing off-target sites and the sequencing result are listed in **Supplementary Table S2**  Click here for additional data file
Genes (38): HLA-B PI15 ADM FBLN1 POSTN EVA1B COL6A3 MXRA8 EMILIN1 CALD1 HLA-C AKAP12 GPX8 PPIB TGM2 THBS2 CCN2 EMP3 ASPN SERPINE2 TBX3 COL15A1 CLDN11 COL6A2 A2M ACTA2 COL5A2 TMSB4X PRRX1 CEBPD TPM1 CALU MMP2 AIF1 FCGRT RRBP1 NFIA IGFBP7

Column: szac008_suppl_supplementary_table_s3.docx-26-SERPINH1_1
Caption: to obtain PCR products enclosing off-target sites and the sequencing result are listed in **Supplementary Table S2**  Click here for additional data file
Genes (62): MFAP2 EMP3 TBX3 LAPTM4A TMSB4X CCN2 IGFBP7 MT2A A2M ID3 SERPINE2 POSTN JUNB ACTA2 COL6A2 NBL1 SELENOM HLA-C CLDN11 GDF15 HLA-B AIF1 AKAP12 SERF2 KDELR2 CALU COL6A3 EVA1B TGM2 GPX8 FTL EMILIN1 COL5A2 DHRS3 TPM1 COL15A1 MXRA8 PRRX1 ANXA2 PPIB IGFBP5 ASPN NUPR1 FBLN1 MFAP4 HERPUD1 GSN ADM CALD1 CEBPD CRABP2 FCGRT TPT1 THBS2 S100A6 ATF5 ANXA5 NFIA ID1 RRBP1 PI15 MMP2

Column: szac008_suppl_supplementary_table_s3.docx-27-TIMP32
Caption: to obtain PCR products enclosing off-target sites and the sequencing result are listed in **Supplementary Table S2**  Click here for additional data file
Genes (49): IRF1 ALCAM GADD45B HLA-A CYTL1 LMNA OST4 NRP2 GJD3 THBS1 PPIC CD99 MRC2 ZNF503 TPM4 IFI44L XBP1 TINAGL1 PIEZO2 ZFP36 FAP C12orf57 IFI16 S1PR3 SMIM3 MYL9 COL5A1 NELL2 PDGFRA CCDC80 OSTC KDELR3 P4HA2 NCOA7 PTGIS FHL2 CTSK ITGB1 FKBP14 LRP1 RPL10 CXCL8 INHBA C1R LIMA1 FKBP10 CTSB ITM2A COL14A1

Column: szac008_suppl_supplementary_table_s3.docx-28-FBN11
Caption: to obtain PCR products enclosing off-target sites and the sequencing result are listed in **Supplementary Table S2**  Click here for additional data file
Genes (38): G0S2 GJB6 SST SULT1E1 COL16A1 AKAP1 EEF1D CLDN4 PERP CXCL12 MMP16 KRT19 TNFSF10 CAST PDGFRL FAM114A1 TFPI2 KRT7 PLAC9 KRT18 CCL22 CCN1 TNFRSF12A LCN2 S100A9 KRT17 ABCB1 CD63 PPY IGFBP3 S100A10 RCN3 KRT81 GPRC5A MAFB ELF3 FSTL1 MMP7

Column: szac008_suppl_supplementary_table_s3.docx-28-FBN1
Caption: to obtain PCR products enclosing off-target sites and the sequencing result are listed in **Supplementary Table S2**  Click here for additional data file
Genes (61): G0S2 LY6E AKAP12 GDF15 MMP16 BST2 ID1 FSTL1 RARRES1 GPRC5A PDGFRL HLA-C COL16A1 PLAC9 CCL2 IER3 CCN1 MAFB KRT7 S100A6 IGFBP7 CXCL12 LCN2 PLAT PERP CAST KRT18 CLDN4 RPS12 RCN3 TPM1 KRT17 IFI6 CD63 TNFRSF12A TFPI2 IGFBP3 ELF3 MMP7 SAT1 S100A10 GJB6 KRT19 TNFSF10 CD24 B2M ANXA2 FN1 SULT1E1 S100A11 HLA-A S100A9 ANXA1 EEF1D NPC2 KRT8 FAM114A1 PPY HLA-B SST SPP1

Column: szac008_suppl_supplementary_table_s3.docx-29-MYL12A_1
Caption: to obtain PCR products enclosing off-target sites and the sequencing result are listed in **Supplementary Table S2**  Click here for additional data file
Genes (61): TMSB4X RBPMS LGALS3 GNG11 SNCG ATF3 TKT PSME2 ARPC2 CCN2 SLPI CTSD CYBA IFITM3 TMSB10 TPM4 ATP1B1 PDLIM1 CYP1B1 COL4A1 MGST1 HSPB1 RPS27L CP PSCA APOE ANXA11 TINAGL1 PLK2 IGFBP6 DSP YBX3 KLF6 CCN1 WFDC2 TPD52L1 NFKBIA LMNA ANXA4 TAGLN IL32 ID3 PFN1 CTSC FHL2 BBLN CD151 CTSB GSN MYL12B PSME1 PPDPF TGM2 VAMP8 ITGB1 MT2A RAB11FIP1 CLDN7 SLC40A1 ISG15 TXN

Column: szac008_suppl_supplementary_table_s3.docx-30-IRF11
Caption: to obtain PCR products enclosing off-target sites and the sequencing result are listed in **Supplementary Table S2**  Click here for additional data file
Genes (45): CYB5A CDKN2A FXYD3 CD9 ADGRF1 PLAU ATP6V0E1 TRAM1 UBE2H GLRX RGS5 HLA-E GRN CSRP1 ARPC3 VMP1 LGALS3BP RAB25 HCFC1R1 PLAAT4 CDH6 SPINT2 EZR PSMB8 RHOC CARD16 C12orf75 MAL2 S100A16 ANXA3 STAT1 TXNIP PLSCR1 EPCAM CDKN2B SPATS2L NFKBIZ DUSP1 CGNL1 CCDC198 SPINT1 AHNAK TM4SF1 ERP27 H2AJ

Column: szac008_suppl_supplementary_table_s3.docx-30-IRF1
Caption: to obtain PCR products enclosing off-target sites and the sequencing result are listed in **Supplementary Table S2**  Click here for additional data file
Genes (59): HLA-E PLAU ATP6V0E1 CDKN1A CCDC198 UBE2H MAL2 CFI RHOC SPINT1 NFKBIZ DUSP1 CEBPD CDKN2B EPCAM MYL9 TRAM1 RGS5 PLAAT4 AHNAK IFI44L TUBA1C S100A16 ADGRF1 ANXA5 YWHAB CGNL1 LIMA1 CSRP1 PLSCR1 EZR DHRS3 C12orf75 GRN HCFC1R1 CDH6 CYB5A LITAF LGALS3BP CDKN2A GLRX STAT1 SPATS2L CALD1 FXYD3 PSMB8 ERP27 CARD16 SPINT2 PPIC H2AJ TXNIP ANXA3 CD9 FTH1 RAB25 ARPC3 TM4SF1 VMP1

Column: szac008_suppl_supplementary_table_s3.docx-32-SPARC2
Caption: to obtain PCR products enclosing off-target sites and the sequencing result are listed in **Supplementary Table S2**  Click here for additional data file
Genes (35): MITF NCCRP1 TSC22D4 TSHZ2 SARAF TSPAN10 CDO1 EFEMP1 GNG11 BEST1 DUSP4 RNASE1 LRATD2 RLBP1 FRZB PCP4 APP MT-CO1 BMP7 NHERF1 MT-CO2 RGR S100B PLTP ASAH1 ITGAV CLIC6 CTNNAL1 SFRP5 PLIN2 CPEB4 SLC16A3 ATP6V1C2 GPNMB SDCBP

Column: szac008_suppl_supplementary_table_s3.docx-33-OSBPL1A
Caption: to obtain PCR products enclosing off-target sites and the sequencing result are listed in **Supplementary Table S2**  Click here for additional data file
Genes (35): CCL23 MFAP3L LAYN STK24 ITGB8 CSTB PDPN POLR2L SSNA1 COL8A2 APLP2 CRISPLD1 CYP27A1 CTSH MT-CYB TTLL4 BHLHE40 LTBP1 DNAJC3 MYRF TPRN PRSS33 MT-ND4 PSAP REEP5 ATP1A1 UQCRB BMP4 GEM TRIOBP SLC7A8 BCAT1 TYR TMEM59 HOMER3

Column: szac008_suppl_supplementary_table_s3.docx-33-OSBPL1A_1
Caption: to obtain PCR products enclosing off-target sites and the sequencing result are listed in **Supplementary Table S2**  Click here for additional data file
Genes (61): MT-ND4 PDPN VEGFA DHRS3 SGK1 LAPTM4A CCL2 CTSH C1R MT-CYB GPX4 ALDH1A3 PRDX1 TTLL4 ITGB8 BHLHE40 COL8A2 DNAJC3 SERF2 TPRN HOMER3 DSP IGFBP6 CALD1 TKT HSPB1 POLR2L HLA-C TMEM59 CCN2 ID3 REEP5 SSNA1 TRIOBP UQCRB GEM SLC7A8 TPD52L1 LGALS3BP CYP26A1 LTBP1 PRSS33 BMP4 CSTB LAPTM4B ZNF503 CHCHD10 CRISPLD1 TPM2 ATP1A1 MYRF CYP27A1 PSAP MFAP3L NREP IER3 LAYN BCAT1 TYR STK24 APLP2

Column: szac008_suppl_supplementary_table_s1.docx-0-Unnamed_0; szac008_suppl_supplementary_table_s1.docx-0-gene
Caption: distinct clusters (Fig. 4A-C). The findMarkers function found the marker genes for each cluster (**Supplementary Table S1**)  Click here for additional data file
Genes (57): GPM6B IFITM2 IFITM3 TUBB EGR1 DCBLD2 PRSS23 CLU JUN HMGA1 HMGB1 SPP1 ZFP36L1 HES5 PTPRZ1 HLA-B SFRP2 HMX1 SLC16A1 DIO3 CRB1 CKB DKK3 JUNB DAPL1 LGALS3 SOX2 ZFP36L2 RHOB PRSS35 RPL7 SLC2A1 QDPR HSPA1A H4C3 DCT RAX TTYH1 RTN4 MDK TF HES1 VIM ENO1 HES4 FOS TFF1 ID4 DEK PLEKHA1 MGARP CENPF IER2 PLP1 CCND1 RPS18 RDH10

Column: szac008_suppl_supplementary_table_s1.docx-3-BEX1
Caption: distinct clusters (Fig. 4A-C). The findMarkers function found the marker genes for each cluster (**Supplementary Table S1**)  Click here for additional data file
Genes (53): ALDOC RP1 PTP4A3 SLC38A5 LAPTM4B NRL SCG3 PDE6G PDE4DIP PKM EPB41L2 MYO9A CPLX4 UNC119 GPR160 ROM1 CPE PIK3R1 SYP AANAT GNB3 NEUROD1 RHO TLCD3B PTPN13 AKAP9 NR2E3 ENO2 GNAI2 GNGT2 PSIP1 TUBB4B MAP1LC3A KCNV2 NEUROG1 PRDX1 GNGT1 EPS8 IMPG2 PLEKHB1 SLC1A7 CRX AMER2 OTX2 RBP3 MAP2 GNAT1 PDC RRAD PCBP4 CABP5 EFNB1 REEP6

Column: szac008_suppl_supplementary_table_s1.docx-3-BEX1_1
Caption: distinct clusters (Fig. 4A-C). The findMarkers function found the marker genes for each cluster (**Supplementary Table S1**)  Click here for additional data file
Genes (56): GNGT2 TUBB4B PDE6G GNB3 RP1 IMPG2 PDE4DIP NR2E3 LAPTM4B ALDOC AKAP9 PRDX1 OTX2 CPE EPS8 GNGT1 GPR160 UNC119 MAP1LC3A ROM1 SYP EFNB1 ENO2 REEP6 GNAT1 RCVRN CRX NRL PIK3R1 SCG3 PDC SLC1A7 GNAI2 MYO9A PTPN13 TULP1 NEUROG1 PTP4A3 NEUROD1 AANAT RBP3 PKM RRAD AIPL1 CABP5 TLCD3B RHO MAP2 CPLX4 SLC38A5 KCNV2 PCBP4 PSIP1 PLEKHB1 AMER2 EPB41L2

Column: szac008_suppl_supplementary_table_s1.docx-4-PRNP
Caption: distinct clusters (Fig. 4A-C). The findMarkers function found the marker genes for each cluster (**Supplementary Table S1**)  Click here for additional data file
Genes (48): FAM131C HMGN1 CCL14 BTG2 HES6 DOK5 ATP1B2 SH3BGRL3 GADD45G TYMS VSTM2B EYS E2F1 EPB41 FAM161A MAK PTMA TCF4 MPP4 CRABP2 CXCR4 TFDP2 GUK1 TUBA4A FBLN1 GADD45A RORB PRPH2 SOX11 NFIB CLDN5 PFN2 ZNF385A STX3 FSTL5 NEUROD4 NRN1 ATP1A3 MT-ATP6 MAP1LC3B RASD1 RBP1 SHD RGS16 UBE2S PMAIP1 HMGN2 ATOH7

Column: szac008_suppl_supplementary_table_s1.docx-4-PRNP_1
Caption: distinct clusters (Fig. 4A-C). The findMarkers function found the marker genes for each cluster (**Supplementary Table S1**)  Click here for additional data file
Genes (57): CRABP1 RGS16 RORB ZNF385A EYS HES5 HMGN2 CLDN5 DAPL1 HMGN1 E2F1 PMAIP1 CXCR4 ATP1A3 EPB41 SHD FBLN1 PTMA FSTL5 BTG2 NRN1 CRABP2 CKB SOX11 DOK5 MPP4 CCND1 ATOH7 TRH GUK1 SH3BGRL3 MAK PLEKHA1 TCF4 STX3 TOP2A VSTM2B UBE2S MAP1LC3B GADD45A MDK TUBA4A TYMS HES6 GADD45G PRPH2 PFN2 NFIB HMGB2 MT-ATP6 NEUROD4 RASD1 FAM161A TFDP2 ATP1B2 RBP1 FAM131C

Column: szac008_suppl_supplementary_table_s1.docx-5-LCA5_1
Caption: distinct clusters (Fig. 4A-C). The findMarkers function found the marker genes for each cluster (**Supplementary Table S1**)  Click here for additional data file
Genes (55): TMEM70 RBPJ CADM3 SCG3 DCT DLL3 GSG1 TLCD3B GADD45G INSM1 SYP NEUROD1 PPY AMER2 NFIB NEUROG1 RRAD VXN RXRG SPCS1 TPH1 CHODL PRDM1 DHRS3 HOXB6 CADPS FABP7 ASCL1 C11orf96 VSX1 CYP26A1 NRL MFAP4 MAP1LC3A IGFBP7 MEST SERPINF1 GPC3 TMX1 EPB41 SLC38A5 CRX IGSF21 GNB3 ATOH7 LAMP5 PDC BCAM PTP4A3 NEUROD4 NLK PGRMC2 OTX2 PCBP4 HOXB5

Column: szac008_suppl_supplementary_table_s1.docx-7-RTN1
Caption: distinct clusters (Fig. 4A-C). The findMarkers function found the marker genes for each cluster (**Supplementary Table S1**)  Click here for additional data file
Genes (51): CELF4 DCX NSG2 MAPT CITED2 ARL4C MLLT11 CRMP1 AP1S2 CRIM1 RBFOX2 BASP1 MAB21L2 JPT1 ZNF385D FNBP1L TFAP2A NREP RND3 ELAVL3 PCDH9 MARCKS TUBB2B NRXN1 PCDH7 INA RUNX1T1 GRIA4 PKIA PARD3 TTC3 GRIA2 SYT4 ZFHX3 KIF5C TMSB10 GNG3 CADM2 ONECUT2 ONECUT1 CD24 ZFHX4 MARCKSL1 NSG1 PCSK1N STMN4 TUBB2A ZNF503 SNCA CCDC88A TUBA1A

Column: szac008_suppl_supplementary_table_s1.docx-7-RTN1_1
Caption: distinct clusters (Fig. 4A-C). The findMarkers function found the marker genes for each cluster (**Supplementary Table S1**)  Click here for additional data file
Genes (55): TTC3 PARD3 CRABP1 SNCA RORB GNG3 PCSK1N PCDH7 FNBP1L GRIA4 INA ZNF503 BASP1 TMSB10 ONECUT1 ELAVL3 RBFOX2 PKIA CRIM1 ZFHX4 ZNF385D TUBB2B JPT1 CRMP1 MARCKS CITED2 MAB21L2 MARCKSL1 NREP GRIA2 NSG1 TUBA1A STMN4 CADM2 MLLT11 CD24 ZFHX3 CELF4 NRXN1 MGARP TFAP2A CCDC88A RND3 ARL4C NSG2 ONECUT2 TUBB2A DCX MAPT AP1S2 SYT4 PCDH9 NNAT KIF5C RUNX1T1

Column: szac008_suppl_supplementary_table_s1.docx-9-CA2
Caption: distinct clusters (Fig. 4A-C). The findMarkers function found the marker genes for each cluster (**Supplementary Table S1**)  Click here for additional data file
Genes (42): NR2F6 PEX5L ECHDC2 SNAP25 CNTNAP2 NME1 MIF PARP1 CC2D2A FAIM RD3 FAM107A COX17 MAP1LC3A TPD52 LMOD1 ABHD14A GNAT2 PHOX2A TMEM14B ATP5MC1 PROM1 IFI27L2 CPLX3 NTM OLFM1 NEDD4L CHCHD10 IMPDH1 TAFA4 UQCC2 UGCG SEZ6L2 PRPF31 NDUFB1 SLC17A7 NT5DC2 KIF2A GUCA1C ARL6IP5 CALCOCO2 TMEM54
